Paper: PMC11251996
Source: Rummagene, which extracts columns of genes from supplementary tables. Genes are given as human symbols even where the study used another organism, and not in the table's order.

Column: 41587_2023_1867_MOESM3_ESM.xlsx-supp_table_8-Supplementary_Table_8_Genes_and_their_primers_used_for_qPCR_validation
Genes (45): TBXT, ABCD2, ABCA1, LDLRAD3, HSPA6, ADAM12, NGFR, CD80, MAP2K6, GRPR, CCN1, DPYD, RAB32, ASPA, BTN1A1, COL1A1, CDK5R1, JUN, THBS2, ACP3, PTPRB, RB1, P2RY1, QPCT, STAG3, GTSF1, DNAJB1, FGR, PLXNA2, GABRA4, CDCP1, PPIC, LTAP1, TRIB2, IL18R1, TRAF1, UTS2, SLC9A2, CD180, CELSR1, IL6, KCNK10, CCDC74A, SPIC, VAV3

Column: 41587_2023_1867_MOESM3_ESM.xlsx-supp_table_8-Unnamed_1
Genes (45): CD80, KCNK10, LDLRAD3, NGFR, ABCD2, DNAJB1, THBS2, VAV3, TRIB2, IL6, PLXNA2, ADAM12, CDCP1, HSPA6, TRAF1, TBXT, CELSR1, CCDC74A, GRPR, LOC102723407, SPIC, PPIC, DPYD, FGR, RB1, PTPRB, CDK5R1, GABRA4, STAG3, CD180, SLC9A2, ACP3, BTN1A1, MAP2K6, UTS2, COL1A1, ASPA, QPCT, RAB32, GTSF1, P2RY1, CCN1, IL18R1, JUN, ABCA1
